Paper: PMC12483607
Source: Rummagene, which extracts columns of genes from supplementary tables. Genes are given as human symbols even where the study used another organism, and not in the table's order.

Column: jci-135-188140-s195.xlsx-Fig_6E-Unnamed_3
Genes (7): ATF1, CTCF, EGR1, HIF1A, KLF6, NRF1, ZFX
